Paper: PMC6306950
Source: Rummagene, which extracts columns of genes from supplementary tables. Genes are given as human symbols even where the study used another organism, and not in the table's order.

Column: jcm-07-00563.nxml--Name
Caption: the activity values of the training set compounds in par with the experimental activities (**Table 2**)  Experimental and predicted activity values of training set compounds according to Hypo 1ExperimentalC1C2C3C4C5C6C7C8C9C10C11C12C13C14C15C16C17C18C19C20
Genes (11): C3, C5, SUPT20H, PLAC8, BBS9, C7, C12orf57, C2, C6, C9, C4A
